Paper: PMC5386763
Source: Rummagene, which extracts columns of genes from supplementary tables. Genes are given as human symbols even where the study used another organism, and not in the table's order.

Column: oncotarget-08-20297.nxml--Gene
Caption: Transcript levels were determined by qPCR on a LightCycler® 480 (Roche Applied Science). Table **1**  Primer and probe sequences for QPCRABL1AKT1APAF1ATP6V1G2BAXBCL2BCL2A1BCL2L1BCL2L11BIRC2BIRC3CASP1CASP2CASP3CASP6CASP7CASP9CD40CD40LGCFLARCYLDDFFAFASFASLGGADD45AGFPT1IGF1RMCL1NOL3SPATA2SYCP2TGFβ1TNFTNFRSF11BTNFRSF1ATNFRSF10ATP53TRAF2XIAP
Genes (38): ABL1, AKT1, APAF1, ATP6V1G2, BAX, BCL2, BCL2A1, BCL2L1, BCL2L11, BIRC2, BIRC3, CASP1, CASP2, CASP3, CASP6, CASP7, CASP9, CD40, CD40LG, CFLAR, CYLD, DFFA, FAS, FASLG, GADD45A, GFPT1, IGF1R, MCL1, NOL3, SPATA2, SYCP2, TNF, TNFRSF10A, TNFRSF11B, TNFRSF1A, TP53, TRAF2, XIAP
